Paper: PMC5415789 (part 2 of 2)
Gene lists read by software from the paper's tables and supplementary files (Rummagene). Names were converted to human gene symbols, whatever the organism studied; row order is not kept.

Column: 11658_2016_22_MOESM7_ESM.xls-ceRNA_network_detail-Target_Gene
Caption: with 2260 unique genes and 82 unique lncRNAs in the ceRNA network (Additional file **7**)  Relationship between miRNAs, experiment validated genes and lncRNAs. (XLS 6019 kb)
Genes (2248): H1-3, AP3S1, POLR2I, EIF5, KRT5, SLC7A6, IMPA1, SDHAF2, CITED2, AZIN1, ATP1A1, HSPD1, SLCO4A1, MEN1, ZFYVE16, SNX10, WDR74, FOXRED1, ACP1, POR, EDEM3, PSMA6, HDAC9, QSOX1, TDRD3, LCAT, SLC25A6, GLRX, GOLPH3L, SLC25A36, ATP1B3, RPL10, FANCL, STIM1, EMP3, HNRNPM, DNAJB1, RIC8A, TNPO1, UAP1, PTPRK, RPS6KA4, PLRG1, DDX31, RNF123, SERPINE2, DDX5, TNIP1, GATA2, CREM, SEC22A, MTCH2, IRAK1, VPS35L, CFAP263, CKS1B, SNRPA, SDE2, CDC25B, COPS7A, SF1, HSPA14, PPP1R26, YEATS2, CCT7, ELOVL1, CTSC, POFUT1, PRMT5, HUS1, HMGCS1, RPL24, SQSTM1, CDC20, HSPA1A, STXBP2, B4GALT2, TSPAN13, KYAT3, UBE3C, PFKM, TPST2, RRAS2, XPO6, NFIX, EMC2, MIB2, SINHCAF, SPRTN, PVR, RASSF5, TMEM106B, MBNL2, YWHAE, UGDH, RNPS1, ERLIN1, RHOT1, PAQR4, TRIM6, CCNDBP1, COQ8B, ANXA8L1, CLPX, SLC47A1, HGS, COPZ2, TRAPPC6A, ZC3H11A, PLXNA1, LSM6, NFKBIA, ENY2, LDHA, EIF1AD, TOMM22, AFAP1, PTPN1, SNX12, INAVA, CANX, ALDH2, POLDIP3, PSMD12, CBLC, EGFR, AP5M1, EIF4G1, NOL11, ZBED4, ASPSCR1, JTB, ARHGAP19, ARL4A, RPS27, MACIR, HNRNPA2B1, ABCB7, BCL10, PGK1, APOO, DBNL, RSF1, TSG101, MRPL53, NF2, ACSL1, IFT74, GOLGA7, NFKB2, TMEM184C, RHOBTB1, NAA40, YBX3, GINS4, EPS15, ZMYND8, ATP6V1A, RANGAP1, CCL5, CYP24A1, ASPH, STMN1, IFI16, HDHD3, KPNA4, WDR83OS, ETV4, HSD3B1, NCOA3, HYAL1, MRPS22, EPS8, LMAN2, PTRH2, RPS10, IDS, C1GALT1, HPS6, CORO1C, AAMP, CRIM1, HEG1, CD82, COX7B, BTG2, CDC42SE2, LMNB1, GGCT, PEX3, FKBP1A, RHOBTB3, ADAM17, POLR2L, CXCL2, DERL1, AKT2, NIBAN2, ACSL4, CD81, ENTPD4, H2AZ1, P3H2, SCYL2, ANO6, CTTN, LONP1, STAG2, TFG, TM9SF3, IGF2BP3, TMEM43, DNAJC12, TMEM161A, CDK6, KCTD9, MRPS21, ARRB2, TBCB, SNX27, CAPG, ELP2, VPS54, COMMD9, MCFD2, EAF1, ACLY, HSPB7, VPS8, IGFBP4, ARHGAP12, ELOVL5, DNAJB6, CCN1, PIM3, ARL8A, BRIP1, ZNF616, EEF1B2, SEC61A1, NCAPD2, OGA, CYB5R3, DHX36, DVL3, OLR1, BATF, OCRL, FEM1C, ZWINT, INTS11, YIF1A, ACOT9, CDH1, MTMR14, ERAP1, ANXA3, KLHL24, SP1, ZNF274, TXNIP, PFKFB3, HOXA9, OSBPL10, BHLHE40, FLII, WDR41, ZBTB2, SNX5, RBM39, ITPR1, IER3, ARPC4, RPRD1B, HNRNPAB, COA5, KLHL7, CHMP4B, GSTO2, USP9X, UBTF, TIAL1, PSMA2, HOXA13, CBFB, NRG4, SERPINB5, RHOV, ZC3HAV1, COG5, MIX23, STAT2, OXR1, ARPC2, TNFAIP2, SELENBP1, SLC25A15, AKAP10, CKS2, TGFA, TEX30, CTDSP2, OAT, UHRF2, LUC7L2, FKBP9, SART1, ITFG1, FHL2, UBA6, VAC14, RPS5, VDAC2, MRNIP, INCENP, OTUD7B, GALNT3, KDM3B, TNKS2, HEATR5A, TCEAL9, CMTM6, ZNF468, NDUFB10, MBOAT1, DNAL4, DONSON, H3-3B, H4C4, COL15A1, LANCL1, MET, RAB2B, NASP, DHFR, RNF121, UQCRC2, STIL, MGST2, DHX38, MSH6, SRP72, KCNN4, PSPH, RPS9, SLC12A4, RPL35A, TIMP2, PIH1D1, CYSTM1, GNB1, RBM38, ZMAT2, RBM4, DKC1, HINT1, ELF4, EHMT1, CMSS1, ACYP1, SLC2A3, HECTD1, EOLA2, RAB34, CDK2AP2, AATF, LAMP2, ALKBH5, LRRC42, TM4SF1, GRB2, MRPS33, CASC3, USP15, EIF4E2, TRIB3, FAM177A1, SLC52A2, TPI1, NUP37, RNF20, KRT7, GTF2H1, RARG, IFI44, RALB, NAE1, SLC4A7, RDX, GTF3C6, MYO1C, HMGN2, LMNA, PBX3, SC5D, IRS1, AP2B1, RPL26, GCNT1, GET3, TNFSF10, CEPT1, RAB38, INPP5K, RAC3, FRYL, POLD2, CIRBP, EIF2S3, RAB18, DTX4, MAPRE1, TALDO1, CDC50A, RPL30, RREB1, B4GALT7, TNFAIP1, TPRKB, EI24, ABCG2, CEP152, KCTD5, PSME3IP1, SLC16A4, MEF2D, CDK9, PA2G4, C11orf24, PTGFRN, RPL6, COX5A, RPL7A, CPOX, AHR, SLC9A6, CASP4, H4C5, LTBR, PLEKHA2, ACTR10, ZCRB1, MKNK2, SEC23A, GNA12, EXO1, STX7, TM9SF2, SLF1, TXLNA, SRP14, ITM2B, WARS1, MRGBP, SF3B1, RAB11A, YAP1, POGZ, SYNE2, SNX3, KMT5B, HNRNPC, TRIM35, PRR7, NET1, GJA5, TIMM29, LARP4, HECA, NAA15, STK40, RPS16, YWHAZ, HNRNPF, U2AF2, ARCN1, GAK, YIF1B, SERPINB1, LIF, STRN, SREBF2, WDR19, TFDP1, RNF144B, TCP1, ERAP2, SET, VTI1B, CNOT4, CAST, FASTK, RO60, OSBP, ADM, SUN1, CSNK1E, USF1, MAPK14, PKM, SEPHS1, WRNIP1, SOAT1, NT5C3A, ZNF770, SPTLC1, LSM5, DAG1, NLK, UGGT1, IKBIP, BBX, RPL37, OTUB1, PTP4A1, TTLL12, PBXIP1, RBBP7, CDKN3, SERINC3, GM2A, MED22, LAMC1, RHOB, TMEM138, NAA10, KRAS, DYNC1H1, RGL2, TIMM9, MRPL17, TWSG1, IL6ST, SACK1B, GSKIP, EIF5A, GLT8D1, KLK6, GSTK1, DBNDD2, RPS24, ITGA3, NDUFA5, UHRF1, MARCKSL1, WASHC3, SNX24, TSNAX, TSFM, VPS41, AP1S1, OGT, GFUS, MLLT6, RAB12, NDUFS8, TM7SF3, PIP4K2B, TIMM10B, TIA1, RNGTT, ASS1, CTSB, GALK1, GALNT2, VIM, DDOST, CYRIB, SDCBP, MAPKAP1, CTNND1, CLDN12, TAF2, RHEB, ITPRIPL2, GPNMB, FNDC3B, RAB15, CTSD, REXO2, NAMPT, PIEZO1, DHCR24, CMTM3, HPSE, CCNA2, CNPY3, PSMB5, ZNF875, MID1IP1, NUCB1, DDX60, BCAT1, RAP2B, SEL1L3, EIF4A1, YES1, WNT10B, CCND1, PRR11, EFCAB14, ZNF672, PTPN4, MRPL18, PMP22, CA9, G3BP1, CARD10, TASOR, CDK17, LSM14A, MREG, RCC1L, COPA, PRNP, DDX41, C1GALT1C1, H2BC3, CTNNB1, BAZ1B, LSG1, CLIC1, YTHDF1, C6orf62, DCTPP1, MRPL51, VMP1, MRM2, RPLP0, SIGMAR1, YBX1, INTS4, OCIAD2, RIOK3, FJX1, USP19, APRT, RUVBL2, PHC3, N4BP1, HAUS1, PARD6B, PGM3, RNF40, NEDD4L, KIF3B, SACK1G, FLAD1, RPL21, ERCC1, GDE1, HECTD3, IDH3B, ANKIB1, SCOC, MOSPD1, SRRT, SMCHD1, FBN1, LARS1, EIF2AK1, RRP7A, FAM131A, PDE3A, PSMD2, QDPR, DCAF8, TAOK1, ECH1, GLOD4, PDLIM1, TRIM44, DDX3X, HBEGF, HMGB1, BAZ1A, EGLN3, C8orf33, FAR1, ADAP1, DYNLL2, RPL18, CIZ1, SELENOT, PCLAF, ATP2B4, TSKU, CDK5RAP1, ASNS, RFC2, PDLIM5, S100A9, PIGN, ZBTB38, CNOT9, MRPL20, YARS1, FAU, STRADB, USO1, MBOAT2, CBY1, APP, F3, TMA16, CNNM4, STIP1, NPM1, SOD2, IFNGR2, BOLA2B, MRPS34, SCP2, SAMD8, LRFN4, KDM5C, CBX6, ACBD3, ALG8, PCMT1, IVNS1ABP, GLUL, CD55, CELF1, FYTTD1, SLC35A1, TMEM208, ORC4, SLC25A25, ZNF394, SNRPN, COQ2, ACTN4, PRRC2A, UTP4, DDX56, RSBN1L, BACH1, RPL36, PSME3, FCF1, DIDO1, LRPPRC, RRN3, PTPRJ, TUFM, HIF1A, LMO7, ETNK1, EIF2AK3, YKT6, RPS15A, SSR3, ZNF85, CCNB1IP1, DAZAP2, IMPDH1, SLC3A2, SBNO2, E2F1, BSG, FXR1, BCL2L1, S100PBP, AIDA, CHCHD10, GART, FAM168A, IK, HINT3, TMEM41A, CFL2, VAPA, DDX17, CENPV, ABCA3, SMAD5, MORC3, BASP1, SMAD3, RPS3, GOLT1B, GAA, HM13, RAF1, SPIN4, NPR3, TGFBI, TAF13, ATF3, RTKN, IPO5, PRIM1, DYNLT3, PLA2G12A, H1-2, MKNK1, PLPP1, PDCD6IP, IFIT3, HSD17B12, TMED7, FKBP10, STAU1, RB1CC1, ATP5MJ, ZNF217, DUT, TBC1D4, THUMPD1, FIBP, SLC20A1, POLA1, RACGAP1, MPV17, CRKL, ITGB1, BRD4, C19orf53, RNASEH2B, CLNS1A, G3BP2, PIM1, TTC22, MALL, INPP5A, PDK2, NDUFA11, NMRK1, PGAP6, API5, INSIG1, UGP2, PPDPF, SREBF1, PON2, LYAR, CCDC32, RPL9, H2BC21, CSTF3, ZNRD2, NIP7, ETS1, RPS25, FTSJ1, ORC6, ALDH6A1, AMDHD2, BTF3, RBMS3, NTN4, PHLDB2, ZDHHC5, SEC22C, PSAP, ADD1, SNX17, SLIRP, RUSF1, SNU13, ETFA, PAFAH1B3, SHC1, PPP2R5D, PCK2, HDAC1, RAE1, RAD21, SDHB, CIAO2A, BCL2L2, RAB3GAP1, REV3L, HNRNPL, LAMA3, XPOT, PAICS, SAMTOR, PNKD, CAMTA2, RNH1, CSNK1A1, RSRC1, GFM2, THAP5, PBX2, HOXB7, YIPF2, IDI1, COP1, RBPJ, TMEM135, CDKN1A, UBR1, RAB21, TRIM32, SLC39A8, ZNHIT1, TENT5A, CNN3, FN1, DNM1L, TMEM248, GRHL2, FHOD1, RPAIN, PRSS21, TRIM2, ANKRD9, CKB, MICOS10, FNIP1, POP4, FN3KRP, BTBD3, MAVS, CKAP2, PLXNB2, PIP4P1, MANEAL, TNS3, ZNF410, CAV1, MNAT1, ITGA5, LRRC8A, AIFM1, TMEM45A, GSK3B, GGPS1, SYNCRIP, SAPCD2, CNBP, BZW1, SEC11C, MORN2, KIF5B, PXDN, SF3B3, RPL3, RSRC2, EEF1A1, NMD3, PREB, EIF4A3, MRE11, MELTF, EIF3D, IL7R, AMD1, PLGRKT, MSMO1, XRCC6, MSI2, SHISA2, SS18, RPS7, NETO2, PPP4R3A, RASEF, RBM22, FAM89A, HLA-E, FNDC3A, CS, ELK1, PABPC1, SEMA3C, DHX16, GOSR1, PIGU, LAMTOR3, EIF3G, CYTH1, PYGL, UBXN4, XYLT2, CLN8, UNC93B1, TRAP1, SETD3, FAABTP, LPCAT3, QPRT, CRIP2, LDLR, HDAC2, MTA1, TUBB6, RPL14, SGPL1, CXADR, SNX9, PTPRF, GPR137B, MED19, DNPEP, JUP, RBMS1, LIG1, SERPINH1, PUS7, ZNHIT2, DYNC1LI2, PPIE, KLF6, GABARAP, RPA3, MBD4, DTX3L, GNB2, EIF3K, SDHAF3, VAMP8, TRIOBP, CAP1, DNASE2, ECHDC1, CHMP1B, MTA2, THAP12, EIF6, FSTL1, GET1, EMP1, NAA50, PAWR, DPM1, UNKL, DPF2, RCAN1, CA2, CD2AP, UBE4B, BCAT2, RPL31, AKIP1, PLEC, SOX13, PTMS, GNL3, PDE4D, ADGRG1, GFM1, CHMP2A, RAB13, ZFAND3, PGD, LIX1L, IP6K2, EIF1AX, SCML1, HDHD5, TOM1L1, BMP2K, FOXF2, SP100, CAPN2, CMC2, TKFC, PLOD2, MED8, FAM168B, PHB1, REEP4, RIMKLB, MDK, F11R, CEP55, RNF168, PARP2, PLA2G4A, UBE2G1, TNFRSF21, GULP1, TTC9C, MED12, RPL8, CAT, H2BC5, ITGB5, SLC38A2, SUMO3, KPNB1, CXCL16, AGO1, ATXN10, TMEM167B, PEDS1-UBE2V1, PTP4A2, OTUD1, ARL4C, MCM4, RASSF8, DUSP14, PCYOX1, ADSS2, C1RL, DUSP5, RPL15, TRAPPC11, KLF11, TBC1D10B, CNIH1, ATP5F1B, AURKA, OSBPL2, THAP7, PTK7, ST13, MFHAS1, RBM3, DHX35, PDK4, IL32, LAPTM4B, CPSF6, GHITM, ZNF28, RPL4, DSG2, LACTB2, PRPS1, SMAD1, LY6D, TP53I3, TBPL1, SEMA3F, VPS45, EMC7, RANBP9, BLVRB, KIFC3, STX3, GMNN, RPL27, OGDH, DEMA1, FAM3A, HSPA8, TIMP1, STAC, RAMAC, HMGN1, TUBGCP3, GID8, VEGFB, DMD, NCEH1, CMTM4, RIPK4, DDX6, LRATD2, HS2ST1, FGD6, RIMOC1, RAI14, TACC1, ZFP36L1, ARPC1B, DDHD2, THOC5, FIG4, DYNC2LI1, ASAH1, TFIP11, MORF4L1, MMP14, LSM3, PAFAH1B2, CTH, TRIB1, ANP32E, PRR13, ANXA1, SMARCD2, NUP50, SNRPD3, FZD4, ESRP1, ISOC2, MOB1A, RPS2, ETV3, SCD5, TGOLN2, ATP5MK, NELFCD, CD44, PPP2CA, TRABD, NR3C1, COX10, NDUFA10, GPR75-ASB3, VGLL3, ANKRA2, APLP2, POLB, HNRNPH1, PMF1, SLC35F2, SH3BGRL, SDHD, COXFA4, LGR4, SYNGR2, VMA22, MED17, DDX54, UROD, COA6, TARBP2, VDAC1, CRTC3, SLC25A17, CPSF7, DCUN1D1, CCNL2, RASA2, PNPLA6, EIF4B, MKRN1, CKAP5, MORN4, CARS2, RABGGTB, PEX16, NUDCD3, SRSF9, IFRD2, UBE2V1, SF3A3, SIKE1, ID1, CAVIN1, DEAF1, MPDU1, LRRC8D, BAX, EXOC6B, DUSP10, PEBP1, DTNB, TRA2B, EIF3E, DENND6A, SCNM1, RAD23B, KRT8, IFRD1, NDEL1, KEAP1, NONO, PPIF, NUP205, ERBIN, CANT1, TSEN15, DUSP23, TANK, ULBP2, AK4, SLC26A2, ANAPC16, TRIO, KIF1B, PTK2B, FANCD2, WDR6, CFLAR, STRAP, YIPF6, LIMA1, GTPBP1, RAD54L, BMAL2, ME2, ADAR, SLC2A1, TNIP2, FOS, UBE2M, ADAM10, EDEM1, ZNF185, SKIL, FOSL1, CNEP1R1, RPS23, UBL3, LY6E, XPO1, RASGEF1B, GANAB, RELA, BFAR, INF2, COX4I1, SCO2, VKORC1, TIMM17B, ZNF480, ERBB2, NADK, CRADD, RPL11, NUP54, RCN3, CPA4, YIPF4, CDIPT, CNOT12, NUSAP1, ATXN1L, FECH, HSD17B10, MRPL34, EXT2, SLC66A2, FRS2, GCNT2, SERINC1, CEBPD, SRSF5, C3, CDCA8, PALS1, CNOT7, LETMD1, MAP4K2, H2AC8, PLCB3, TMED10, UBE2C, GCHFR, VCL, SUMO1, IARS1, ANXA7, STC2, RAC1, PSMC4, NAP1L4, GNAQ, ARK2N, TXNRD1, KLHL12, SLC29A1, NDUFA9, SLC7A5, EXOSC2, CLDN1, LTBP1, DDX18, MAT2A, KCNK1, MSH5, PSMC6, PFKP, CEMIP2, IGSF3, UBE2H, TIAM1, PGM1, COA1, OAZ2, ATG16L1, SLC25A37, PITPNB, NACA, ZNF141, EIF4EBP2, SAP18, LTBP3, NT5E, MAFB, MOB3C, NSD2, SCD, NUBP2, PSMG3, HYOU1, SMARCD1, SLC39A11, DPY19L1, NCBP2, CUL2, UQCRB, COASY, SLC6A8, SCRN1, CSNK1G2, SEC11A, NACC1, NOAZFP, MTFP1, CYBRD1, SLC35F5, OSMR, PSME4, ATF4, ACTR2, H2BC18, SGSM2, CCDC47, MAT2B, PCTP, ZNF83, GRB7, NBR1, MXD1, PTEN, FARSA, PTPN12, GNA13, TM9SF1, TTC32, HNRNPDL, ORC5, CD276, AKR1A1, TOP2B, SENP2, RNF11, CKAP2L, POLQ, MRPS23, ITGA2, NOLC1, VEGFA, CLSTN3, S100A8, ZNF346, SENP5, MAP7, MCM7, WDR18, POLR2F, RPP38, NKX3-1, NDUFS7, SH3D19, PTAFR, LRRFIP2, SUMF2, SUV39H2, SNRPE, TSR1, RBX1, YWHAQ, SLC25A22, KCTD2, PPP2R2A, ARL6IP1, FSCN1, ODF2L, LAMTOR4, HSPA9, CAPZB, UBD, UHMK1, ZNF638, HSPA13, ACBD5, MRPL40, CRTAP, ZNF451, APOL2, PCNP, UXT, TRAM2, NDUFA12, SLC2A6, MTHFD2, KDM2A, STAT6, TMEM41B, MYH9, BUB1, AMOTL1, PLAC8, TNFRSF12A, CD59, PQBP1, CARS1, EPHB2, TACC3, NPLOC4, NDUFV3, SPOUT1, NHERF1, ADGRG6, GYS1, NPM3, SCAMP3, COQ10B, RTL8A, PTDSS2, RBPMS, SHMT2, NREP, TNFRSF10B, NCOA7, PSMG1, GSTM3, PRIM2, TOR1AIP2, PDXK, UBE2D3, ZNF276, NHP2, S100A2, ICAM1, MYADM, PPP1R12A, LMAN2L, ENSA, NDUFB11, ELOVL6, MGST3, CCSER2, KRT18, MRPL22, PRC1, RPSA2, CSDE1, RSL1D1, CHMP3, RICTOR, GRINA, PLIN3, SFXN1, PDK1, KPNA6, EIF4A2, JUN, EIF2B4, HEXB, TMEM63B, DSP, MATR3, CRK, MYO5C, SAMD9, TOE1, BEX3, GEMIN2, TST, SMPDL3B, SUMO2, MT1E, RAB31, BIRC3, E2F4, MYLK3, ILRUN, PHF23, NCAPG, MAGEA6, SFT2D2, PAPSS1, CIB1, ANXA5, NUP98, ABCD1, STAT3, TEX10, G6PD, WDR1, ZDHHC7, THBS1, NEK2, RPL13, PAAF1, AURKB, APEH, GPAA1, SFT2D1, BZW2, ANAPC13, WDR43, MOV10, H2AC12, PLPBP, CALU, ELP6, DIPK1A, ACTG1, PMPCA, SRPRB, TRIM59, SCAMP4, PRELID3B, OAZ1, TUBG1, TBL2, AKR1C3, AKT1, RNF181, TP53, TMEM109, HAGH, DDX10, RAN, PANX1, ROCK2, CDKN2A, ATP5PF, NDUFAF1, DIP2A, HK1, H4C3, PARK7, CLPB, PRPS2, EIF4H, MYL6, CCDC57, NAP1L1, GCLM, TRAF7, ACAA1, RANBP1, VDR, TMBIM6, RPL37A, HMMR, MYL12A, ATF7IP2, ARF3, CASTOR2, EIF4G2, RBM14, GGA2, EPAS1, TMEM87A, SNAP23, HNRNPA1, SGK1, SLC35G2, RAD51, CUX1, ATP5MC3, RPS28, GORASP2, TPM3, IBTK, TMEM160, ITGB4, C6orf132, ERRFI1, CALM1, GSR, SART3, ESCO2, TRIM21, POLE, POLR2H, HDLBP, SLC25A13, DUSP1, TMTC4, RNF4, TMOD3, EIF1, MRPS35, CDK14, TMUB1, NPR1, CARD14, SHCBP1, CMC1, DMTF1, ENOSF1, OMA1, ADAM9, NFE2L1, DCAF7, TMEM14A, ATP8B1, RBM25, NDUFA7, SNX11, BCL7B, PFDN5, NPRL2, MBNL1, SLC25A16, P4HB, CTBP1, OPTN, LITAF, DDX50, ALDH3B1, PDCD4, TMX2, KPNA3, SUGP1, RBM4B, MRPS11, CBX1, ACAA2, TRPV6, NVL, LAMTOR1, DAZAP1, FADS3, GTF2E1, CHORDC1, DST, HMGCR, UBP1, GPBP1L1, EWSR1, SAMD4B, TMEM39A, RND3, PABPC4, PISD, H2BC26, PPP2R1A, SMARCC1, PRKAR1A, USP22, PMEPA1, LINS1, ILF3, DYNC1LI1, GRK2, IMP4, TSC22D3, IER5, ZDHHC18, BCAM, LIFR, XK, ACTR1A, GSS, CBX5, ZFAND6, FLNB, ZNF136, PDCD10, EDF1, RPS15, LBH, NEURL1B, ATL3, IFIH1, DNAJC7, PLD3, ZMYM1, CCT6A, GCN1, IL18, ARPP19, MMS19, MICU2, HNRNPA0, ELOB, NEDD4, MRPL47, OTUD4, PLEKHB2, UGCG, EEF1E1, NDRG1, CSTF2, PPP1R7, RHOT2, CAV2, SLC16A5, TFRC, MOB3B, KANSL3, LMNB2, DEXI, GBP2, ALDOA, H2BC15, HMOX1, PDF, RPS27A, CCNY, ZMPSTE24, ALPI, SBF1, DPAGT1, WDR12, CHPF, MFF, MTRF1, EED, CYB5B, BUD31, ATP6V0D1, UQCR11, SUPV3L1, EIF2B5, KLF3, UBA1, ADPGK, SLC7A11, UBB, DDIT4, MMD, SEH1L, COMMD10, PRKCSH, NCAPH, PIGS, JOSD1, GSTO1, TUBA1A, SLC7A2, TXNL4A, FGFR1, RHOA, BABAM1, NFKB1, SLC37A4, PRSS22, SLC11A2, LRRC20, KDSR, PSMD8, RPL13A, CDCA7, MB, PSMB6, DCBLD2, WASHC4, MYO1E, TARS1, UBE2K, LTN1, UBA2, MFSD12, RPS8, ARL2, RPSA, SPECC1L, MAFG, GYG1, GFOD2, TMEM214, EXOC5, LIMS1, NKIRAS2, TAF1D, NAA20, GPR107, KLF4, PITPNA, NOC2L, TXN2, C18orf32, TERF2IP, ATG5, UTP6, CPSF3, YWHAH, PADI3, MAPKAPK5, RAD51C, C2orf15, PITPNM3, HACD2, WAC, DYRK2, NAA35, MAP2K2, STEEP1, GAPDH, DNM2, PFDN6, TNFSF15, BCL2L12, TMEM126A, TYMS, BID, PEG10, SLBP, RALGAPB, CDC6, EXOSC8, OXSR1, HES1, ZMIZ2, CLPP, ZBTB25, SERPINE1, CCNQ, BSPRY, NELFE, PRXL2C, TTC5, GPHRA, SLFN5, USP7, PLK2, NRDC, PSMD11, SMYD2, PRXL2A, CYB561A3, SCAMP2, CD46, TRMT2B, ALCAM, FTL, SEC14L1, ZNF317, IMPDH2, EIF4E, CA5B, RAB8B, GLYR1, SLC7A1, NUP35, LYPLA1, CDV3, CHD4, PARL, GTPBP8, CCDC80, CDCP1, BMP2, ZFP64, MALSU1, IL1A, MRPL30, ITGA6, VPS4B, DAB2, FEM1B, PSMA7, ABHD17C, ECT2, NDUFS5, TRIM65, RPS6, OGFR, NHLRC3, EZR, EFTUD2, USP54, RPS13, CLIP4, TPGS2, EEF2, H4C11, NXN, TVP23B, XIAP, ENOPH1, SLC30A7, TKT, SMC4, COPRS, MINK1, ATP5MC1, CCT3, MIPEP, RCC1, CARHSP1, TINF2, FNTA, CAMK2N1, COL12A1, NT5DC2, MRPL19, GATA6, SGMS1, PLS1, HMGB2, SLC43A3, CREB3L2, UNC13D, PSMB3, METTL9, LOXL2, BSDC1, NME4, ATP6V0E1, HMBS, S100P, ZNF766, CCNI, SKAP2, PRRG4, ZNF81, ACTL6A, AFG2A, BLOC1S5, RPS17, PICALM, MLF2, CTNNBL1, ACTB, FTH1, GPRC5A, SKA3, PTCD3, CHEK1, ITPRID2, CNOT2, THYN1, ZBTB7B, RAB5C, FOLR1, UMPS, SLC35D2, MARVELD1, RALA, USP24, NDOR1, CHRAC1, GTF2A2, GLP2R, CIAO2B, GTPBP4, CXCR4, ATP13A3, CCDC59, WASHC5, NUCLEOLIN, SRP9, TMEM216, AMMECR1, SH3BGRL2, PRPF6, PSAT1, HEXA, TSPAN1, ATG4B, APOL6, LYPD6, SPART, ZNF124, H3-3A, SLC25A5, SERTAD3, MRPL10, LIMCH1, WNT7A, PIK3C3, MED11, NXT2, SLF2, ESYT2, SPC25, IQCB1, AK2, GUCD1, PALM2AKAP2, CDK4, PFN2, MRS2, ZYX, ZNF207, CAD, POLR1B, PHF19, TMEM254, POLR1C, CDC23, DTL, B4GALT5, TRIM28, ARHGEF1, MAP3K7, PODXL, BRCA1, RETREG3, OSTF1, FAF2, FZD6, PARP1, HEATR3, NPTN, WRAP73, TMEM230, CSRP1, CDK8, TNKS, H4C2, IKBKB, CPSF1, TPT1, UBC, MRPL37, MXI1, RNF149, ATP5F1A, ELP3, FDFT1, CEP19, STARD7, RPL12, TANGO2, TSLIG1, MYBBP1A, SLC16A3, PAFAH1B1, GOT2, AKT3, SLC37A3, ABHD12, FBXO28, EPHA2, PACC1, EHD1, PPT1, ERI2, HSPA5, TRIM56, RBBP4, VASN, PTGER4, EFNB2, ALG10B, PAK1, SLC1A5, EBP, ESRRA, PHF6, MYZAP, VCP, HEATR1, R3HDM4, IGF2BP2, TNFAIP8, USP37, AGTPBP1, GABARAPL2, TTC7B, BCCIP, BTF3L4, TBC1D7, AURKAIP1, WBP11, UTP3, TPM2, EIF3I, ACSF2, PTPA, DDX23, ORMDL3, MRPL15, CARD19, CSK, TRAPPC1, KIF20A, SYF2, TTC17, RASA1, CD99, TES, CDC50B, POLR2G, TRMT11, SRPK2, LDB1, GPI, UBE2S, TCEA3, CDKN1C, CERK, ETF1, AP2S1, TRAF4, CBLL1, FLYWCH2, SUPT16H, GCLC, NMT1, ZFAND5, TUBA1B, MYO5B, CD151, TUFT1, GADD45A, EXOSC6, DNAJA2, TMEM184B, XRN1, SRPK1, MYC, TMEM59, SEC61G, CAPRIN1, GALNT10, RPS26, CAB39, ATP5F1C, USP5, LAMB3, SRSF2, ATG9A, E2F5, TGFBR1, CTDSPL, DCTD, GUF1, ARMH4, AHSA1, SPCS3, SNX15, PABPN1, RNF13, NSMAF, GNAS, AUP1, SMPD4, PAK2, XRCC3, SEC62, DRAM1, SLC7A7, UQCRQ, CNOT8, TMEM167A, FAM107B, AP2M1, SLC25A39, PPIL1, GSDME, LBR, HIPK1, ZDHHC3, COL5A1, TIPRL, EIF3B, IQGAP1, FAS, PAIP1, DYNLL1, PLSCR1, PDIA5, SEMA4C, DARS1, AMOTL2, AAMDC, TSLIG3A, PPCS
